Paper: PMC11719366
Gene lists read by software from the paper's tables and supplementary files (Rummagene). Names were converted to human gene symbols, whatever the organism studied; row order is not kept.

Column: mmc2.xlsx-SHvsWT-Gene_name
Genes (404): PLEKHO2 BBS12 ADA2 STAT5B KLHL5 CBX5 CSTA DAG1 GUCY2D RRM1 ERP29 HSPB9 UROC1 ACOT9 HPSE LRP1 IL6ST TMEM65 KLHL36 AMER1 HPGDS CYTH4 PALM2AKAP2 TSKU ASS1 FRS2 DOK2 CD180 IPCEF1 IRF5 MRAS RAB7B OGFOD2 MAFB THEMIS2 ZBTB48 GALC TFDP3 EPS8 YIPF3 DESI1 RASSF2 RAB44 GRAMD1B SLC15A4 CHST6 ALDH1L2 ZNF646 LMBRD1 GSR PAQR7 MCRIP1 KIAA1614 TMSB4X B3GNT4 ZYX UBL3 STBD1 HBB FAM20C CCDC126 THBS1 RIOK3 MTMR2 LSM10 ANKRD22 HTATIP2 ARHGAP31 MAPK14 NDRG1 PLG COL4A1 DAB2 PDXK CXCR4 MTG1 MTFR1 TJP1 METAP2 C1QA CTSB RRM2 CPT1A DBN1 ITGAD CA2 IL4I1 CALCOCO2 HDAC8 GAA TMF1 C1S HMGCR ATXN2 BCKDK ATP1B1 NSDHL CCDC125 ENTPD7 OASL GNAI1 SNX2 FAM174B SGTB GFRA1 CHST14 SLC4A4 NDRG4 HACD4 ROR1 GET1 SFXN1 HMOX1 UBE2D3 ALDH3B2 PABIR1 ULK1 UBL5 RNF145 METTL23 NADK SQSTM1 FAS GOLGB1 SLC38A2 F5 LMCD1 HSPG2 TK1 BCL11A THADA PACS2 GLIPR1 TUBB2A SLC12A9 CD40 ITIH3 C1QC GRSF1 MAP2 WBP2NL ADIPOQ DPP4 ENO3 GSN GPRIN3 SLC22A5 PSMG4 BAG3 TSPAN15 PDF KLHL18 NINJ1 TRIM25 PLCB2 RGN SPG21 R3HDM4 TSPAN3 ITGB1BP1 SH2B1 F2 LIPA STK25 FAM177A1 BEND5 PACSIN1 TPP1 BAAT CHST7 MVD CDKL5 SMIM20 ACVR1B EMB NCF2 SLC38A10 ALDH18A1 SLC4A10 FDPS GAMT ODF2L SLC2A6 LAMB1 F13A1 TPM1 ENO2 YEATS2 PDXDC1 CD44 CA5A WDFY4 E2F5 RALB TAX1BP1 ARL4C POMGNT1 ACSL5 CNTN1 MGAT4A EPN2 ANO6 LSS LIPI MFSD12 GPX4 PIGG FASN HCK MND1 NCF4 DMRT1 SCEL IL16 ARL6IP1 ZBTB20 GTF2H5 NPL YIPF4 EEF2K GLOD5 SERPINI1 IREB2 AACS INF2 FEZ2 CHST2 POMP DISC1 MPRIP DPEP2 KIRREL1 MACO1 ACD SCD SLC35E1 NDUFAB1 RCHY1 TUBB2B PCSK7 C1orf116 SNX5 CCNB3 PRKCQ LYZ FN1 RFTN1 SCAMP1 SLC2A1 TGM4 SPINK2 ANKRD50 EBF3 TOM1 RNF175 ATP6V1C2 MCC AKIRIN2 PSAT1 PSMC3IP PLA2G7 ANXA4 AARSD1 METTL6 GLT8D1 SYS1 SUV39H2 ZFP36L2 FAP MTSS1 PLBD2 SUMF2 TIFA CSF2RA RELCH OPCML LGALS3 EPB41L3 CMBL WIPF1 FIP1L1 MGMT TSPAN17 MYO1F VSIG4 PPT1 FGGY FYB1 FNDC3B MAPRE3 GABARAPL1 ATG12 TAL1 YIPF1 CHIA ABHD6 HOOK1 SORT1 C7 RIC8A ERCC8 NHLRC3 CMKLR1 PTP4A1 CNOT8 IL18R1 SYT9 ANKRD26 CYP3A4 APLP2 HYOU1 TANGO2 MRPL14 PSPH ELAPOR1 TFEC SESTD1 RGL4 DTX3L ZC3H11D ST14 YIPF5 CTSC PLCL1 SLC1A4 CCNA2 CNKSR3 EME1 SLC35B1 SDR16C5 HERPUD2 EIF4G3 GOSR2 ASL BOD1 LGALSL RECK SLC43A2 NADSYN1 ANG MGLL BRD9 ANXA1 PRIMPOL ITGB3 NCBP2AS2 CARD11 MVK HEPH ATG4A FGA ASPG MGAT5 LCP2 PDCD6IP LSM1 SLCO4C1 CEP20 C1orf74 MOB4 HOPX TPM3 MGAT4C CAST NRP2 MTHFD2 NHSL3 IFRD1 DOP1B DRAM1 PI4K2A GLUL MSMO1 SPATA2 HBS1L SH3BP1 PEX13 BDP1 PMM1 MATK SMC3 APPBP2 CD36 PLEKHA8 PAICS TNC BASP1 S100A9 UBAP2L PIGM HYAL1 RGS18 PAK4 PITHD1 LAPTM5 RETSAT PLIN2 GTF3C2 CHMP2B MYOF TAGAP GNAL FTH1 RFT1
